Paper: PMC12380821
Source: Rummagene, which extracts columns of genes from supplementary tables. Genes are given as human symbols even where the study used another organism, and not in the table's order.

Column: Table1.docx-0-VM-relate_Gene_name
Genes (24): CDH5, EPHA2, KDR, LAMC2, LOXL2, MAPK1, MAPK3, MMP2, MMP9, NOTCH1, PIK3CA, PTGS2, ROCK1, ROCK2, SERPINF1, SNAI1, SNAI2, TF, TFPI, TFPI2, TGFB1, TWIST1, TWIST2, VEGFA

Column: Table2.docx-0-VM-related_prognostic_genes
Genes (39): ACTA1, ACTC1, AMIGO2, BASP1, CALML5, CAV1, CKM, CSTA, CXCL17, DEFB1, DES, DKK3, EVA1A, FAP, FMOD, FSTL3, INHBA, ITGA5, KRT24, LAMC2, MMP14, MYBPH, MYL1, MYL2, NNMT, NT5E, PLAU, PRSS23, SEMA3C, SERPINE1, SERPINH1, SPOCK1, SRPX, TENM2, TGFBI, TGM2, THBS1, TNFAIP6, VEGFC
